Source: Rummagene, which extracts columns of genes from supplementary tables. Genes are given as human symbols even where the study used another organism, and not in the table's order.

Genes (6): GPANK1 C6orf47 MSH5 BAG6 PRB3 CLIC1
Column: PSP4-4-720-s004.doc-0-Group
Caption: Supplemental Table S4: Experimental protocol for sunitinib and irinotecan combined therapy experiment in the evaluation study  Click here for additional data file

Paper: PMC4759705
